Source: Rummagene, which extracts columns of genes from supplementary tables. Genes are given as human symbols even where the study used another organism, and not in the table's order.

Genes (8): IL1B, JUN, PTGS2, RYR2, SPP1, TLR2, TLR4, TNF
Column: etm-23-01-10940.nxml--Gene_ID
Caption: TLR4, PTGS2, vascular cell adhesion molecule 1, SPP1, ryanodine receptor 2, TLR2 and ET-1 (**Table V**)  Top 10 genes based on degree centralityTNFIL1BJUNTLR4PTGS2VCAM-1SPP1RYR-2TLR2ET-1

Paper: PMC8593918
